Paper: PMC5539991
Source: Rummagene, which extracts columns of genes from supplementary tables. Genes are given as human symbols even where the study used another organism, and not in the table's order.

Column: v1.xml-Table_3-Gene
Genes (5): HIVEP3, LRP1B, MGAT4A, PKD1L2, SLC38A3
